Gene lists read by software from the paper's tables and supplementary files (Rummagene). Names were converted to human gene symbols, whatever the organism studied; row order is not kept.

Genes (6): CD69 NCAM1 SELL CCR7 CD4 CD8A
Column: mbio.03413-23-s0001.docx-1-Marker

Paper: PMC11005356
